Paper: PMC11024924
Source: Rummagene, which extracts columns of genes from supplementary tables. Genes are given as human symbols even where the study used another organism, and not in the table's order.

Column: BLOODA_ADV-2023-010805-mmc1.pdf-0-MLLT0_Gene_Partner
Genes (9): KMT2A NAP1L1 TEC TREH SCN2B DDX3X PICALM DDX3Y CEP164

Column: BLOODA_ADV-2023-010805-mmc1.pdf-4-gene
Genes (16): HOXA11 HMX3 ZNF521 HOXA3 PENK UNC5C CLEC2A LAMP5 SAGE1 KCNE5 HOXA6 XAGE1A GOLGA8M HOXA5 XAGE1B ADAM23

Column: BLOODA_ADV-2023-010805-mmc1.pdf-5-AC083809_1
Genes (15): HOXA10 HOXA9 STXBP5L HOXA7 CSPG4 H3-7 CCL23 TMEM255A CT45A10 PHACTR3 MEIS1 CT45A5 CLSTN2 CT45A3 CEP15

Column: BLOODA_ADV-2023-010805-mmc1.pdf-8-LINC02147
Genes (18): RBPMS ADGRG3 CBX2 NEU4 TPSD1 S100P PRTN3 CPA6 AQP9 UMODL1 SPNS2 TM4SF1 POU4F1 ANPEP MMP2 PTH2R TRIM71 TNFAIP6

Column: BLOODA_ADV-2023-010805-mmc1.pdf-10-PGBD4P1
Genes (17): WASF1 CPA3 CXCL8 VSTM1 OSCAR SUCNR1 SERPINA1 MPL STK32B IGLL1 AIF1L DIPK1B MYCN KRT18 CXCL3 KRT17 EGFL7
